Source: Rummagene, which extracts columns of genes from supplementary tables. Genes are given as human symbols even where the study used another organism, and not in the table's order.

Genes (10): F11, ATP5PF, F12, F2, F9, F7, F5, F8, F10, F3
Column: gels-09-00095.nxml--Runs
Caption: **Table 1**  Observed responses of different NEs formulae based on independent variablesF1F2F3F4F5F6F7F8F9F10F11F12F13F14F15F16F17

Paper: PMC9956956
